Paper: PMC11536108
Gene lists read by software from the paper's tables and supplementary files (Rummagene). Names were converted to human gene symbols, whatever the organism studied; row order is not kept.

Column: pnas.2407904121.sapp.pdf-1-Gene_Symbol
Genes (12): BTRC, BUB3, CDC20, CDC20B, DCAF1, DCAF10, DCAF11, DCAF12, DCAF12L1, DCAF12L2, DCAF13, DCAF4

Column: pnas.2407904121.sapp.pdf-2-DCAF4
Genes (13): DCAF4, DCAF4L1, DCAF4L2, DCAF5, DCAF6, DCAF7, DCAF8, DCAF8L1, DCAF8L2, DDB2, DMWD, DMXL1, DTL

Column: pnas.2407904121.sapp.pdf-3-DTL
Genes (13): DTL, ERCC8, FBXW10, FBXW11, FBXW12, FBXW2, FBXW4, FBXW5, FBXW7, FBXW8, FBXW9, FZR1, HERC1

Column: pnas.2407904121.sapp.pdf-4-HERC1
Genes (13): COP1, HERC1, PAAF1, PLAA, PRPF19, RAE1, RFWD3, TRAF7, TULP4, WDR20, WDR26, WDR48, WDR53

Column: pnas.2407904121.sapp.pdf-5-WDR53
Genes (8): DNAAF10, WDR53, WDR5B, WDSUB1, WDTC1, WRAP53, WSB1, WSB2
